Paper: PMC10967139
Source: Rummagene, which extracts columns of genes from supplementary tables. Genes are given as human symbols even where the study used another organism, and not in the table's order.

Column: JCMM-28-e18271-s008.xls-05_focal_adhesion-related_genes-AKT3
Genes (198): ACTB, ACTG1, ACTN1, ACTN2, ACTN3, ACTN4, AKT1, AKT2, ARHGAP35, ARHGAP5, BAD, BCAR1, BCL2, BIRC2, BIRC3, BRAF, CAPN2, CAV1, CAV2, CAV3, CCND1, CCND2, CCND3, CDC42, CHAD, COL11A1, COL11A2, COL1A1, COL1A2, COL2A1, COL3A1, COL4A1, COL4A2, COL4A4, COL4A6, COL5A1, COL5A2, COL5A3, COL6A1, COL6A2, COL6A3, COL6A6, COMP, CRK, CRKL, CTNNB1, DIAPH1, DOCK1, EGF, EGFR, ELK1, ERBB2, FLNA, FLNB, FLNC, FLT1, FLT4, FN1, FYN, GRB2, GSK3B, HGF, HRAS, IBSP, IGF1, IGF1R, ILK, ITGA1, ITGA10, ITGA11, ITGA2, ITGA2B, ITGA3, ITGA4, ITGA5, ITGA6, ITGA7, ITGA8, ITGA9, ITGAV, ITGB1, ITGB3, ITGB4, ITGB5, ITGB6, ITGB7, ITGB8, JUN, KDR, LAMA1, LAMA2, LAMA3, LAMA4, LAMA5, LAMB1, LAMB2, LAMB3, LAMB4, LAMC1, LAMC2, LAMC3, MAP2K1, MAPK1, MAPK10, MAPK3, MAPK8, MAPK9, MET, MYL10, MYL11, MYL12A, MYL12B, MYL2, MYL5, MYL7, MYL9, MYLK, MYLK2, MYLK3, PAK1, PAK2, PAK3, PAK4, PAK5, PAK6, PARVA, PARVB, PARVG, PDGFA, PDGFB, PDGFC, PDGFD, PDGFRA, PDGFRB, PDPK1, PGF, PIK3CA, PIK3CB, PIK3CD, PIK3CG, PIK3R1, PIK3R2, PIK3R3, PIK3R5, PIP5K1C, PPP1CA, PPP1CB, PPP1CC, PPP1R12A, PRKCA, PRKCB, PRKCG, PTEN, PTK2, PXN, RAC1, RAC2, RAC3, RAF1, RAP1A, RAP1B, RAPGEF1, RASGRF1, RELN, RHOA, ROCK1, ROCK2, SHC1, SHC2, SHC3, SHC4, SOS1, SOS2, SPP1, SRC, THBS1, THBS2, THBS3, THBS4, TLN1, TLN2, TNC, TNN, TNR, TNXB, VASP, VAV1, VAV2, VAV3, VCL, VEGFA, VEGFB, VEGFC, VEGFD, VTN, VWF, XIAP, ZYX

Column: JCMM-28-e18271-s008.xls-Sheet1-AKT3
Genes (19): CHAD, COL1A1, COL1A2, COL2A1, COL3A1, COL4A1, COL4A2, COL4A4, COL4A6, COL5A1, COL5A2, COL6A1, COL6A2, LAMC3, MYL12A, MYL12B, MYL9, PAK4, VAV3

Column: JCMM-28-e18271-s008.xls-Sheet1-COL6A3
Genes (19): AKT1, AKT2, COL11A1, COL11A2, COL6A6, COMP, CRK, CRKL, CTNNB1, DIAPH1, DOCK1, EGF, EGFR, ELK1, ERBB2, FLNA, ITGA11, LAMB4, VEGFD

Column: JCMM-28-e18271-s008.xls-Sheet1-FLNB
Genes (19): ARHGAP35, BIRC2, BIRC3, FLNC, FLT1, FLT4, FN1, FYN, GRB2, GSK3B, HGF, HRAS, LAMA1, MYL11, PARVB, PIK3R5, PIP5K1C, RAPGEF1, SHC2

Column: JCMM-28-e18271-s008.xls-Sheet1-XIAP
Genes (19): IBSP, IGF1, IGF1R, ILK, ITGA1, ITGA2, ITGA2B, ITGA3, ITGA4, ITGA5, ITGA6, ITGA7, ITGA9, ITGAV, ITGB1, ITGB3, ITGB4, ITGB5, TNC

Column: JCMM-28-e18271-s008.xls-Sheet1-ITGB6
Genes (19): ARHGAP5, ITGB7, ITGB8, JUN, KDR, LAMA2, LAMA3, LAMA4, LAMA5, LAMB1, LAMB2, LAMB3, LAMC1, LAMC2, MET, MYL2, MYL5, RHOA, SHC4

Column: JCMM-28-e18271-s008.xls-Sheet1-MYLK
Genes (19): COL5A3, PAK1, PAK2, PAK3, PDGFA, PDGFB, PDGFRA, PDGFRB, PDPK1, PGF, PIK3CA, PIK3CB, PIK3CD, PIK3CG, PIK3R1, PIK3R2, PPP1CA, PPP1R12A, SHC3

Column: JCMM-28-e18271-s008.xls-Sheet1-PPP1CB
Genes (19): BAD, MAP2K1, MAPK1, MAPK10, MAPK3, MAPK8, MAPK9, PAK5, PAK6, PARVA, PDGFC, PPP1CC, PRKCA, PRKCB, PRKCG, PTEN, PTK2, PXN, RELN

Column: JCMM-28-e18271-s008.xls-Sheet1-MYL7
Genes (19): ACTB, BCL2, BRAF, CCND1, PARVG, RAC1, RAC2, RAC3, RAF1, RAP1A, RAP1B, RASGRF1, ROCK1, SHC1, SOS1, SOS2, SPP1, SRC, TNN

Column: JCMM-28-e18271-s008.xls-Sheet1-THBS1
Genes (19): ACTG1, ACTN4, PDGFD, THBS2, THBS3, THBS4, TLN1, TNR, TNXB, VASP, VAV1, VAV2, VCL, VEGFA, VEGFB, VEGFC, VTN, VWF, ZYX

Column: JCMM-28-e18271-s008.xls-Sheet1-CAPN2
Genes (18): ACTN1, ACTN2, ACTN3, BCAR1, CAV1, CAV2, CAV3, CCND2, CCND3, CDC42, ITGA10, ITGA8, MYL10, MYLK2, MYLK3, PIK3R3, ROCK2, TLN2

Column: JCMM-28-e18271-s007.xls-05_top30_gene-NAMPT
Genes (29): ATP6V0E1, B2M, BCL2A1, CELF2, CFLAR, CIRSR, CPPED1, CTSS, FPR1, FRAT2, H3-3A, IGSF6, KLF6, LAMP2, LST1, MCL1, MME, NIBAN1, NRBF2, PNRC1, RNF130, RNF24, SAT1, SMCHD1, STEAP4, TNFSF10, WIPF1, ZFP36, ZFP36L1
